Paper: PMC6998277
Source: Rummagene, which extracts columns of genes from supplementary tables. Genes are given as human symbols even where the study used another organism, and not in the table's order.

Column: 13046_2020_Article_1535.nxml--Targets
Caption: have exhibited promising oncogenic and/or tumor-suppressive functions in the oncogenesis and development of cancers [3**2**]  List of hypoxia-responsive miRNAs excepting miR-210PTENRASSF8KDM1BN.A.TGFβ2, HuRPDCD4RGMAVASPPPP1R11VimentinZEB1/2Twsit1EZH2ATG5
Genes (9): ATG5, VASP, KDM1B, RGMA, PTEN, RASSF8, EZH2, PPP1R11, PDCD4
